Paper: PMC6650486
Gene lists read by software from the paper's tables and supplementary files (Rummagene). Names were converted to human gene symbols, whatever the organism studied; row order is not kept.

Column: 41467_2019_11182_MOESM4_ESM.xlsx-2_e-Different_exposure_times_were_used_for_each_protein_in_order_to_show_the_best_comparison_and_prevent_saturation
Caption: Proteomic data were submitted to PRIDE database (PXD010**2**)  Source Data
Genes (5): TSG101, PDCD6IP, CD81, SDCBP, FLOT1
